Paper: PMC12700790
Gene lists read by software from the paper's tables and supplementary files (Rummagene). Names were converted to human gene symbols, whatever the organism studied; row order is not kept.

Column: 41380_2025_Article_3170.nxml-Table_3-Gene
Genes (9): PRPF8, UNC13A, EIF2AK4, PLXNA1, NCDN, CHD4, TRIO, GIT1, ZBTB7A

Column: 41380_2025_Article_3170.nxml-Table_4-Stuttering-associated_gene
Genes (12): ZBTB20, FLT3, ZBTB7A, AP4E1, TRIO, PPID, SPTBN1, IREB2, IFNAR1, ARMC3, GNPTAB, PRPF8
